Gene lists read by software from the paper's tables and supplementary files (Rummagene). Names were converted to human gene symbols, whatever the organism studied; row order is not kept.

Genes (10): ATP5PF F10 F11 F12 F2 F3 F5 F7 F8 F9
Column: gels-08-00133.nxml--Formulation_Code
Caption: showed 17 different formulation compositions with 5 common formulas (center point), as depicted in **Table 1**  Composition of butenafine bilosomes with vesicle size (Y1) and entrapment efficiency (Y2)Lipid(%)F1F2F3F4F5F6F7F8F9F10F11F12F13 *F14 *F15 *F16 *F17 *

Paper: PMC8872403
